Paper: PMC9674888
Source: Rummagene, which extracts columns of genes from supplementary tables. Genes are given as human symbols even where the study used another organism, and not in the table's order.

Column: main.nxml--Pathway
Caption: cycle (>90%), DNA homologous repair (14%-15%), phosphoinositide-3-kinase-AKT (PI3K-AKT) signaling (10%-19%), and chromatin remodeling (15%). **Table 1**  Most prevalent genomic alterations in PDAC. Genes are grouped by signaling pathway or molecular process. Prevalence is reported as % of total PDAC patients. These statistics are adapted from 2 sources: A) an international cohort of 3594 PDAC patients undergoing targeted genomic profiling,15 and B) a targeted genomic screening of 640 patients treated for pancreatic cancer, of which 591 had an histologically confirmed pancreatic adenocarcinoma.21MAP kinases (92%)BRAFERBB2EGFR, FGFR2, MET, MAP2K4, ERBB3, FGFR1, RAF1, ALK, RET, NTRK1PI3K/AKT (10%-19%)PIK3CAAKT2DNA homologous recombination (14%-15%)ATMBRCA1PALB2, FANCA/C/GCell cycle control (>90%)CDKN2ACDKN2BCCNE1CHEK1/2Chromatin remodeling (15%)KDM6ADNMT3AWNT pathway (5%)APCTGF-ß signaling (22%)Other genesGNASMYC
Genes (14): AKT2, KDM6A, DNMT3A, PIK3CA, BRAF, APC, MYC, BRCA1, CCNE1, CDKN2B, CDKN2A, ERBB2, GNAS, ATM
